Source: Rummagene, which extracts columns of genes from supplementary tables. Genes are given as human symbols even where the study used another organism, and not in the table's order.

Genes (6): CXCR2 RIPK3 MPO MDK PADI4 JAK2
Column: OMCL2021-6687096.nxml--Gene
Caption: but not in PAD4−/− mice [58]. The deletion or activation of genes listed in **Table 1**  Effect of gene deletion or activation on NETosis and HFSeipin/Bslc2JAK2PAD4MPOCXCR2MDKSirt3RIPK3

Paper: PMC7929675
